Gene lists read by software from the paper's tables and supplementary files (Rummagene). Names were converted to human gene symbols, whatever the organism studied; row order is not kept.

Genes (31): FAT3 KRT10 PHKA2 TET3 FLNB ARRDC4 FADS6 MTM1 RBM41 BCOR MUC5B KIR2DS4 PAGE1 MYO16 ATP2B3 SPDEF MMS22L PLCL2 APPL1 DST ZBTB7A IGF1R DIS3L PACSIN3 TH LRRC7 PLIN4 MAGEA1 ZNF717 SIN3B CACNA2D3
Column: 12891_2020_3890_MOESM1_ESM.xlsx-Filtered_variants-Unnamed_6
Caption: data for individual III:1 revealed 34 homozygous variants after applying the filtration criteria (Table **S1**)  Additional file 1: Table S1. Variants revealed after whole exome sequence analysis and filtration

Paper: PMC7789006
